Paper: PMC5093089
Gene lists read by software from the paper's tables and supplementary files (Rummagene). Names were converted to human gene symbols, whatever the organism studied; row order is not kept.

Column: NIHMS753191-supplement-Supplemental_Table_5.xlsx-GeneList-NT_up
Caption: proteins inferred between the C2-Squamous-like subtype and other tumors, as detailed in Supplemental Methods, **Table S5**
Genes (166): MOB3C, ATXN1, B4GALT1, OSMR, TINAGL1, FLNB, SPRR4, TRIO, DUSP6, CST6, ATP2B4, HMOX1, UNC5A, MXD1, IL36G, RAB8B, AXL, MICAL2, TSC22D1, NAV3, PELI1, PLA2G4C, TRAF1, IL6, AAK1, SPOCK1, ELF3, TMEM40, CDC42EP4, CYP3A5, TNS3, CYP24A1, LITAF, RNASE7, FAM107B, EXOG, IL38, CFLAR, BCAR3, NT5E, DENND3, ST3GAL5, TM4SF1, BDKRB1, SERPINE1, ALDH1A3, NT5C2, PAPPA, MMP10, EFNB2, SDC4, CYP27B1, SLFN5, IFI6, TRIM25, LUM, SLCO3A1, SLMAP, STEAP1, PTGER4, CYTH1, ETV6, SERPINB2, ATP1B1, CDKN1A, PDP1, ECM2, SLC16A9, PSMB10, TARS3, HBEGF, COL17A1, KYNU, BTG2, MMP28, TNFSF10, CDH3, SPRR2D, ERO1A, ITGB6, LAMB3, RTP4, EHD1, HIVEP1, SLC28A3, NEDD9, LAMC2, STING1, SH3PXD2A, STAT1, MFHAS1, RND3, PLEKHF1, MTSS1, LYN, APP, NUAK2, CD55, IL1R2, LCP1, FUT8, FLRT2, ATF3, SUSD6, EXT1, COL27A1, GNA15, PPP1R14C, SAMD9, FGD6, OASL, ALOXE3, SH3RF2, OVOL1, PLAT, MYO1G, TNC, GNG4, CDK6, BTG3, CMIP, TPM1, LAMA3, F3, GBP5, LYPD5, SLC5A1, PDZD2, BMAL1, LY6E, SMAD3, RAP1GAP, IFNGR2, IL1RN, ZNF365, WFDC5, TLNRD1, IL4R, COL6A1, XDH, BASP1, FXYD5, JUNB, ALDH2, CCN1, KRTAP13-2, LAMC1, RFX2, SERTAD2, UBASH3B, RGS20, ITPKC, CYB5R1, GADD45A, CSTA, MAP4K4, LIMA1, BCL3, SVIL, IKBKE, INPP4B, COL5A1, CRISPLD2, EHD4, ASAP2, ITGB8

Column: NIHMS753191-supplement-Supplemental_Table_5.xlsx-GeneList-NT_down
Caption: proteins inferred between the C2-Squamous-like subtype and other tumors, as detailed in Supplemental Methods, **Table S5**
Genes (77): EDAR, SUSD4, LY6D, GPD1L, CERS4, FRMD4A, IL20RA, ARID5B, BBOX1, SLC25A42, GBP6, ZNF750, CMBL, PLCD3, PRODH, OLFML2A, NAB1, AVPI1, NOTCH3, MAP6D1, KRT5, SLC16A5, SDC1, BCL11B, SMOC2, AKR1B10, FGD3, HES2, ECI2, VAV3, CA12, TPD52L1, GCLC, COL5A2, CEBPA, GPX3, PTGS1, ALDH3B1, ADORA2B, RAB40B, SYTL1, AUTS2, HSPA4L, RAPGEFL1, FAT2, OTOP3, EEF2K, KRT1, RHOBTB3, VIPR1, KCTD3, JAG2, SLC7A8, LFNG, SSBP2, GRHL2, SNAI2, SCARB1, CTDSPL, CERS6, PLXDC2, TLN2, NCS1, LAMB1, ANK3, CDR2L, WNT3A, COBLL1, GPNMB, MYB, S100A14, GJB6, SLC2A1, DST, CCDC3, ALDH3A1, AKR1C3

Column: NIHMS753191-supplement-Supplemental_Table_5.xlsx-GeneList-TNF_up
Caption: proteins inferred between the C2-Squamous-like subtype and other tumors, as detailed in Supplemental Methods, **Table S5**
Genes (239): COL17A1, EFNB2, FGD6, SERTAD2, MMP28, LAMC2, KYNU, DUSP6, TSC22D1, SQOR, RGS20, SH3RF2, ELF3, EXT1, CHST15, STOML1, ANKRD22, GNG4, CFLAR, SLC31A2, SDCBP2, BDKRB1, ITGB1, NEDD9, SAMD9, PBX4, SMAD3, MAMDC2, RAP1GAP, RFX2, SLC12A4, GADD45A, FBLN2, ETV6, PLA2G4C, PARP12, CEMIP2, TNFAIP8, OAS2, NUAK2, IL36G, DCBLD2, ATXN1, SLC9A8, IFNGR1, EDN1, GNA15, WNT4, SPRR2D, TSPAN9, ZC3H12A, ITPKC, MRTFA, NUAK1, CRISPLD2, CDC42EP4, LRRC8C, TENT5A, WNT7A, TARS3, WFDC5, CDK14, TLNRD1, DRAM1, P4HA2, CDKN1A, STAT1, TRIM56, SERPINB2, RIGI, NAV3, MFHAS1, SDC4, XDH, COL5A1, FUT8, TNFRSF10B, RAB32, BASP1, CSTA, GSDME, PDZD2, COL4A1, SUSD6, IL4R, UNC5A, SEMA3C, FXYD5, TGM2, B4GALT1, EHF, MAP4K4, LIF, ALDH1A3, NFKB1, PLAT, LITAF, RIMKLB, P3H2, DHRS9, CAMK2N1, IL7R, RND3, HBEGF, MYEOV, CD83, PDPN, MYO1G, IGFL1, ITPRIP, PLAU, MTSS1, DCUN1D3, IRF6, PPP1R14C, SPRR2F, LY6E, ARHGEF3, CPEB2, ATP2B4, LUM, DRAP1, PRDM1, ASAP2, RTTN, CLCA4, IFNGR2, S100A12, ITGA2, IFNAR1, ATP1B1, CMIP, RARRES1, OLFM1, ADAM8, BTG3, SPAG9, FAM107B, ITGB8, NT5C2, SPRR4, EPHA2, SNCAIP, ITGB6, FLRT2, TMEM40, CYP24A1, ABCC3, ZNF365, CD70, PTGES, TNC, AAK1, COL27A1, APP, STARD5, GRB7, BCL3, ST3GAL5, PARP14, DUSP16, RNASE7, IL36B, TNS3, INPP4B, RIPOR1, SLC9A2, RHCG, COL4A2, BCAR3, ABR, IL38, MXD1, PLEKHF1, NCEH1, ABTB2, OVOL1, SLCO3A1, UPP1, SH3PXD2A, LAMB3, FOSL1, IFITM1, ELF4, TNFSF10, CST6, TFPI, TJP2, SERPINE1, MT2A, EFHD2, UBASH3B, CLCF1, SPINK6, OSMR, SP100, IL1RN, STX11, SMOX, SPPL2A, JUNB, CCDC24, ATF3, KLK6, SPOCK1, MOB3C, LYN, SLC5A1, EHD4, SAMD4A, MAFB, JAG1, ALDH2, TPM1, TNIP1, SLMAP, IFIT3, PLEK2, LIMA1, GPRC5B, OAS3, SLC28A3, ZNFX1, LYPD5, IKBKE, SLC16A9, ISG15, IL1R2, TINAGL1, PDP1, BTG2, SVIL, IL11, CDH3, CDK6, HIVEP1, DENND3, NFKBIZ, MICAL2

Column: NIHMS753191-supplement-Supplemental_Table_5.xlsx-GeneList-TNF_down
Caption: proteins inferred between the C2-Squamous-like subtype and other tumors, as detailed in Supplemental Methods, **Table S5**
Genes (103): OTOP3, DSC3, MAP6D1, HES1, ANXA9, ZNF750, CTDSPL, LGALS7, PAQR7, NEFL, PTGS1, SLC7A8, SLC25A42, ALOX12, KRT13, EPN3, LAMB1, PAK6, KRT5, ALDH3B1, HSPA4L, RAB40B, CCDC3, GPX3, LZTS2, NEK7, CRABP2, CERS4, LFNG, NCS1, AKR1C2, FAT2, PLXDC2, EEF2K, SLC29A2, FABP5, SMOC2, SYTL1, NOTCH3, TSPAN5, RABEPK, BCL11B, SUSD4, PIR, CA12, FRMD4A, DACT2, AKR1B10, PAX9, VSIG8, WNT3A, DST, SLC16A5, GPX2, FGD3, CEBPA, ARID5B, ALDH3A1, TCEA3, KRT15, CERS6, PRODH, LY6D, SDC1, ALDH3A2, COXFA4L2, KCTD3, GPD1L, GPNMB, S100A14, HES2, COBLL1, NHERF1, AKR1C4, PIK3C2B, IGSF9, BMP7, BBOX1, LRRC20, ZNF395, RGS2, ADORA2B, HTRA1, JAG2, VAV3, SMAD6, OLFML2A, SLC27A2, VIPR1, CLCA2, ANK3, EDAR, BLVRA, NMU, HES5, RAPGEFL1, TCFL5, SNAI2, GATA2, SLC2A1, CMBL, KRT1, GJB6

Column: NIHMS753191-supplement-Supplemental_Table_5.xlsx-NT_UP_OR_Down-NT_Up_OR_Down_Mapped
Caption: proteins inferred between the C2-Squamous-like subtype and other tumors, as detailed in Supplemental Methods, **Table S5**
Genes (105): ATP2B4, ASAP2, CYTH1, LFNG, TRIO, DUSP6, GADD45A, ITGB6, PLCD3, IL1R2, ERO1A, TNC, NT5E, BTG2, UNC5A, SLC2A1, LYN, RAP1GAP, SLC7A8, PLAT, EEF2K, PAPPA, CDKN1A, CTDSPL, GNA15, ATF3, COL5A2, MYB, MXD1, VIPR1, GNG4, EHD4, ANK3, CDK6, GBP5, EHD1, PSMB10, STAT1, FLNB, FGD3, TRAF1, IL6, BCAR3, DST, OASL, CEBPA, APP, CCN1, LIMA1, B4GALT1, KRT1, ATP1B1, BDKRB1, PTGER4, SDC4, BMAL1, JAG2, IFNGR2, IKBKE, MAP4K4, LAMC1, MTSS1, SVIL, SERPINE1, NOTCH3, EFNB2, F3, PPP1R14C, GBP6, AXL, KRT5, WNT3A, SERPINB2, SNAI2, IL4R, IFI6, COL6A1, TPD52L1, VAV3, IL1RN, SDC1, HMOX1, COL17A1, SLCO3A1, PTGS1, CFLAR, RFX2, HBEGF, LAMB1, ITGB8, LAMA3, TRIM25, NCS1, TNFSF10, CDH3, SMAD3, COL5A1, LAMB3, ADORA2B, TPM1, LAMC2, RGS20, JUNB, PELI1, BCL3

Column: NIHMS753191-supplement-Supplemental_Table_5.xlsx-TNF_up_OR_down-TNF_up_or_down_Mapped
Caption: proteins inferred between the C2-Squamous-like subtype and other tumors, as detailed in Supplemental Methods, **Table S5**
Genes (136): GPX2, ANK3, IL7R, IFNAR1, SPAG9, PIR, SVIL, LAMC2, TPM1, NHERF1, SLCO3A1, SDC1, BTG2, COL4A2, ITGA2, GNA15, NOTCH3, PLAT, ADAM8, ITGB8, DRAP1, PPP1R14C, MXD1, GNG4, FGD3, MAP4K4, TFPI, SMAD6, TNFRSF10B, LAMB1, COL4A1, SERPINE1, BCL3, CDK6, VAV3, OAS3, SDC4, IL1R2, CFLAR, ATF3, TJP2, OAS2, SLC9A2, LAMB3, SP100, PTGS1, TGM2, UNC5A, LFNG, IL1RN, MRTFA, IFIT3, UPP1, CEBPA, SMAD3, GADD45A, DST, SNAI2, WNT7A, RGS2, BCAR3, ABR, JAG2, LIF, IL4R, LIMA1, COL17A1, KRT5, ISG15, NFKB1, SERPINB2, PIK3C2B, STAT1, ATP1B1, TNFSF10, GATA2, DACT2, WNT4, PLAU, VIPR1, STX11, CTDSPL, HES5, IRF6, JUNB, PRDM1, PAK6, RAP1GAP, FOSL1, RGS20, GRB7, ADORA2B, B4GALT1, BDKRB1, HES1, EPHA2, TNC, COL5A1, ABCC3, JAG1, EEF2K, WNT3A, S100A12, CDKN1A, NMU, PARP14, IKBKE, ASAP2, IFNGR2, EDN1, ATP2B4, LYN, DUSP6, ITGB1, ARHGEF3, MT2A, EHD4, MTSS1, RIGI, KLK6, RFX2, IFITM1, NCS1, APP, CLCA2, BMP7, IFNGR1, SLC7A8, HBEGF, SLC2A1, CDH3, EFNB2, DUSP16, ITGB6, NEFL, KRT1
